Gene lists read by software from the paper's tables and supplementary files (Rummagene). Names were converted to human gene symbols, whatever the organism studied; row order is not kept.

Genes (5): SPP1, GAP43, MMP11, VIM, LOX
Column: mmc1.docx-3-Gen_ID; mmc1.docx-3-Gen_name
Caption: Multimedia component 1

Paper: PMC9532560
